Paper: PMC6821383
Source: Rummagene, which extracts columns of genes from supplementary tables. Genes are given as human symbols even where the study used another organism, and not in the table's order.

Column: awz222.nxml--Blood
Caption: investigating its associations with disease course and outcome of invasive pneumococcal and meningococcal disease (**Table 1**)  Associations of complement gene variants and severity of invasive bacterial diseaseSeven complement genes (C3, C5, C6, C7, C8B, C9, CFH)C3MBL2CFHTwo complement genes (MBL2 and MASP2)C5MASP2
Genes (5): MASP2, MBL2, C3, C5, CFH
